Paper: PMC11012380
Gene lists read by software from the paper's tables and supplementary files (Rummagene). Names were converted to human gene symbols, whatever the organism studied; row order is not kept.

Column: ijms-25-03952.nxml-Table_1-Gene
Genes (9): ANGPT2 CCNB2 CDH5 ENG KDR KRIT1 NOS3 PECAM1 PTGS2
